Paper: PMC10843325
Source: Rummagene, which extracts columns of genes from supplementary tables. Genes are given as human symbols even where the study used another organism, and not in the table's order.

Column: po-8-e2300266.nxml-TABLE_3-Gene
Genes (16): APOB, BRCA1, BRCA2, KCNQ1, LDLR, MSH2, MSH6, MUTYH, MYH7, OTC, PKP2, RYR1, SCN5A, SDHAF2, SDHB, TP53

Column: po-8-e2300266.nxml-TABLE_A1-Cancer_Predisposition_Gene_Mutations_in_ACMG_SF_v_2_0
Genes (24): APC, BMPR1A, BRCA1, BRCA2, MEN1, MLH1, MSH2, MSH6, NF2, PMS2, PTEN, RB1, RET, SDHAF2, SDHB, SDHC, SDHD, SMAD4, STK11, TP53, TSC1, TSC2, VHL, WT1
